Paper: PMC11718302
Source: Rummagene, which extracts columns of genes from supplementary tables. Genes are given as human symbols even where the study used another organism, and not in the table's order.

Column: 41598_2025_85255_MOESM1_ESM.xlsx-Sheet1-Unnamed_1
Genes (96): A4GALT, AACS, ABL1, ACO1, ACOT4, ACP4, ACSS2, ALAS1, ALDH1A3, ALG13, AMD1, AOX1, ATP6V1G1, B3GNT4, CA5A, CARS2, CAV1, CCL1, CCL11, CCL19, CCL2, CCL24, CCR4, CCR5, CCR6, CCR7, CD28, CD3D, CHST2, CNDP1, CPT1A, CSF1, CTLA4, CTNNB1, CXCL1, CXCR2, CXCR3, CXCR5, CYP2E1, CYP2F1, CYP46A1, DNA2, DSE, EGFR, ENGASE, ENPP2, ENPP3, EPHX2, FCRL3, FGFR3, GAL3ST1, GALNT4, GCK, GGPS1, GGT7, GLUD2, HS3ST3A1, HS3ST5, ICAM1, IDH1, IDH3B, IFNG, IL10, JMJD7-PLA2G4B, KDM6B, MAOB, MBOAT2, METTL6, MPI, MTHFD2, NAA80, NMNAT1, NT5C2, PDCD1, PDHB, PEMT, PIGP, PLCB2, POLR2G, PPARG, PPCS, PRF1, QDPR, RPE, RPE65, SOAT1, SRD5A3, SRM, ST6GALNAC4, STAT1, SULT1E1, SUV39H2, TNF, UGT1A10, VEGFA, XDH

Column: 41598_2025_85255_MOESM1_ESM.xlsx-Sheet1-Unnamed_2
Genes (93): AASDHPPT, AHCY, AKR1C4, ALAS2, ALDH1B1, ALDH3B1, ALPP, ANAPC1, AREG, AZIN2, B3GALT5, B3GALT6, B3GNT2, B4GAT1, CA5B, CCL17, CCL2, CCL20, CCL24, CCL26, CCL3, CCL7, CCR10, CCR7, CD27, CD3E, COL5A1, COX10, CPT1C, CSAD, CX3CL1, CXCL10, CXCL13, CXCL2, CXCL5, CXCR3, CYP2E1, CYP3A5, DARS2, DLST, DOLPP1, ECHS1, ENPP3, EXT2, EZH2, FEN1, GALK1, GALNT15, GART, GCK, GFPT2, GGT1, GLB1, GLYCTK, GPAM, GZMB, HPSE, ICOS, IFNG, IGFBP3, IL1A, IL4, IRF5, LSS, MAOA, MAOB, NT5C2, PAFAH1B1, PAPSS1, PCK2, PDCD1, PDCD1LG2, PDHB, PDSS1, PIGW, PLA2G15, PLA2G6, PLCB1, PMM2, POLR2G, RPIA, SGPP2, SLC27A5, SMC3, SRM, ST6GALNAC3, TECR, TFF1, TGFB1, TP63, UGT1A8, UQCR10, VARS2

Column: 41598_2025_85255_MOESM1_ESM.xlsx-Sheet1-Unnamed_3
Genes (94): ABAT, ACADS, ADI1, AGXT2, AKR1C4, ALDH1B1, ALDH3B2, ALDH9A1, ALOX5, ALPG, ANAPC10, AREG, B3GNT2, BAAT, BUD23, CA6, CCL1, CCL22, CCL26, CCL3, CCL4, CD274, CD3G, CHPF, CX3CL1, CXCL10, CXCL12, CXCL16, CXCL3, CXCL9, CYP2J2, CYP3A5, DLST, DNMT1, ECHS1, ENPP1, ENPP3, EXT1, GALNTL5, GDF15, GFPT2, GGT5, GLA, GLB1, GLUD2, GLYCTK, GNLY, GPD1, GSTP1, HAPLN1, HMGB1, HMGCS2, HPD, HPSE2, IARS2, ICOSLG, IDO2, IL13, IL1B, INPP1, IRS1, ITGA5, KLF2, LIG1, LIPG, MANBA, MAOA, ME3, MTHFD2, NDUFA5, PANK3, PCK2, PDCD1LG2, PGK2, PGM2, PIGM, PLA2G2E, PLPP3, PMM1, POLR2H, PRF1, PRKCH, RARS1, RPE, RPN1, SQLE, ST3GAL6, ST6GALNAC6, SULT1A4, TYMS, UGT1A10, UGT1A7, UGT2B28, VTCN1

Column: 41598_2025_85255_MOESM1_ESM.xlsx-Sheet1-Unnamed_4
Genes (88): ACADS, ACADSB, ACP6, AHCY, ALAS2, ALDH1B1, ALDH3A2, ALDH9A1, ALG14, AMY2B, ANAPC11, ANXA1, AOX1, B2M, B4GALNT1, B4GALT1, CA12, CCL17, CCL3, CCL4, CCL5, CD247, CD274, CHST1, COXFA4, CPS1, CS, CTLA4, CXCL11, CXCL8, CXCL9, CXCR4, CYP3A4, CYP4A11, CYP7B1, DGKZ, DHFR, EBP, ELOVL5, ENPP1, ENPP3, EPHX1, EREG, FBP2, FTCD, FUT9, GALC, GALE, GALK1, GALNT6, GGT1, GLB1, GLS2, GPD1L, GRHPR, GSTT2, HAVCR2, HSD3B2, IDI2, IFNA2, IHH, IPMK, ITGB2, LPCAT1, MAN2B1, MAOB, MCM2, MYH14, NDST3, NKG7, P4HA2, PDHA1, PGK1, PGLS, PIGN, PLA2G10, POLR2E, PPCDC, SARS1, SEMA4B, SEPHS1, SULT1A3, TNFRSF9, UGT1A6, UGT1A7, UPB1, VEGFA, XYLT1

Column: 41598_2025_85255_MOESM1_ESM.xlsx-Sheet1-Unnamed_5
Genes (84): AASDH, ABAT, ACADSB, AGXT2, AKR1C4, ALDH1B1, ALDH1L1, ALDH2, ALDH3A2, ANAPC13, AOC2, ARG1, B3GNT5, B4GALT1, BST1, BTLA, CA7, CALR, CCL20, CCL21, CCL22, CCL4, CCL5, CD160, CD28, CHSY3, CS, CXCL6, CYP2J2, CYP3A4, CYP3A5, CYP51A1, DGKE, DNMT1, EDNRB, ELOVL6, ENPP1, GAD1, GALE, GALNT5, GBA1, GGH, GGT1, GLB1, GLS2, GSTP1, GSTT1, GUSB, GZMB, HADHA, HBEGF, HMGCS1, IFNA1, IHH, ITM2A, LPGAT1, MAN1B1, MAOA, MCM3, MICA, PAPSS2, PDHA1, PDHA2, PDHB, PFKM, PIGS, PLA2G2A, PLA2G3, PLCD1, POLR2E, POLR2F, PRPS2, PTPN13, RFK, SGMS2, SLC16A1, ST3GAL2, TNFSF9, UGT1A6, UGT1A8, UGT2B28, VARS2, WNT7B, XYLT1

Column: 41598_2025_85255_MOESM1_ESM.xlsx-Sheet1-Unnamed_6
Genes (83): AANAT, ABAT, ACADL, ACADM, ACOT2, ACP3, AKR1B10, ALDH1B1, ALDH2, ALG3, ANAPC2, ARG2, B3GNT7, BAAT, BMP7, CCL28, CCL5, CD27, CHST11, CXCL10, CXCL11, CXCL5, DGKD, DHCR7, ENPP6, FBP2, FUT9, GAD1, GALNT16, GBA1, GBGT1, GCH1, GGT1, GLUD2, GMDS, GMPS, GPAM, GSTT2, GSTZ1, GZMA, HAO1, HPD, HSD17B4, HSD3B1, HYAL3, IFNA13, LARS1, MAOA, MCM4, METTL6, MICB, MTHFS, MVK, NEU4, NNT, OCLN, PCK1, PDHA1, PGM2, PIGF, PLA2G4A, PLCB3, PMM2, POLR2F, POLR2I, PPA2, RDH8, SDS, SEPHS2, ST6GALNAC5, TGFA, TGFBI, TIGIT, TMPRSS4, TNFRSF14, TNFRSF9, TYR, UGT1A7, UGT2B28, VNN2, VTCN1, XYLT2, YARS2

Column: 41598_2025_85255_MOESM1_ESM.xlsx-Sheet1-Unnamed_7
Genes (77): ACADM, ACAT2, ADSS2, ALAD, ALDH2, ALDH3A1, ANAPC4, AOC2, AOX1, AQP3, ATP5MF, B3GAT1, B4GALT1, BTLA, CA2, CCL19, CD70, CHST14, COMT, CX3CL1, CXCL11, CYP27B1, CYP2C18, CYP3A4, DGKH, DHRS3, DPM2, DPYSL2, EHHADH, ENPP1, FLAD1, FPGS, FUT7, GAD2, GALNTL6, GLUD1, GNS, GOT2, GSTT1, HGD, ID3, IFNA6, LALBA, LARS2, LPCAT4, MBOAT2, MCM5, MDH2, METTL2B, MTFMT, NEU2, PDHA1, PDHA2, PDIA3, PFKFB4, PFKM, PGM2, PLA2G3, PLA2G5, PLCB4, POLR2J, RRM2B, SCP2, SEMA5A, SLC33A1, SPHK2, ST3GAL1, ST3GAL2, SULT1A1, TNFSF9, TRDMT1, UGT1A5, UPP2, UXS1, VNN1, WARS1, YOD1

Column: 41598_2025_85255_MOESM1_ESM.xlsx-Sheet1-Unnamed_8
Genes (80): AARS1, ACADM, ACAT1, ACAT2, ADSL, AKR1C3, AKR1D1, ALDH1B1, ALDH2, AMT, ANAPC5, AOC2, B3GAT1, B4GALT3, BUD23, CCL21, CD38, CPS1, CRYL1, CX3CL1, CXCL16, CYP1A2, CYP2C18, DHCR24, DNMT3A, ELOVL2, FUT2, FUT6, GALNT13, GATM, GBP2, GGT6, GLS, GSTP1, GSTZ1, HEMK1, HPRT1, HSPA1A, HYAL4, IFNA21, KLRK1, MBOAT1, MBOAT7, MCM6, MDH1, METTL6, MGAT5, MIOX, NDST1, NDUFS7, NEU1, NEU2, PANK1, PDHA2, PFKL, PFKM, PGM2, PIGQ, PLA2G12B, PLA2G4E, PLOD2, PMM1, POLE3, SCN5A, SCNN1G, SMS, SPR, SRPX, ST3GAL5, SULT2B1, TNFRSF4, TYR, UGDH, UGT1A5, UGT1A6, VARS1, VSIR, WARS1, XDH, YOD1

Column: 41598_2025_85255_MOESM1_ESM.xlsx-Sheet1-Unnamed_9
Genes (78): ACAT2, ACOX2, ADH1B, ALDH1B1, ALDH2, ALDH3A1, ALOX15, ALPL, AMDHD2, ANAPC7, ASL, BCAT1, CA3, CDA, CDO1, CHAT, CHSY1, CPOX, CX3CL1, CYP2C18, CYP3A4, CYP4A11, DNMT3B, ERBB3, FADS1, FARSA, FDPS, FUCA1, FUT1, FUT5, GCNT3, GGT6, GK, GLCE, GLUD1, GSTT2, HAL, HSD17B10, HSD17B7, HSPA1B, HYAL1, IDO1, IFNA4, JMJD7-PLA2G4B, LAG3, LAIR1, LDHC, MCM7, MGAM, MIOX, MT-CYB, MTHFD2L, MTMR6, MTMR7, NT5M, PANK4, PDCD1, PDHA2, PFKL, PGD, PIGH, PLA2G4B, PLIN5, PLOD1, PLPP3, POLR2I, PTGIS, RPN2, SDS, ST3GAL1, ST3GAL2, SUOX, TALDO1, TNFSF4, TPI1, TRAM2, TYMS, UGDH

Column: 41598_2025_85255_MOESM1_ESM.xlsx-Sheet1-Unnamed_10
Genes (82): ACAT1, ACAT2, ACSS1, ADH1C, ADO, ALDH7A1, ALOX12B, AOC3, ATM, ATP6V0A1, B4GALT2, BCAT2, BLVRA, BPNT1, CA4, CAT, CD27, CHPT1, CHST11, CKMT1A, COMT, CXCL13, CYP2D6, CYP7A1, DGAT2, DHFR, FADS2, FH, FUCA2, FUT4, GALNT10, GLS, GNPDA2, GSTO1, GSTT1, GUSB, GYS1, HAGH, HARS1, HAVCR1, HEXB, HIBCH, HNMT, HS3ST3B1, HSD3B7, HSPA2, HYAL2, IDO1, IFNA8, INPP5A, KLRD1, KLRK1, KRT19, LCMT2, LDHC, LPCAT1, MCEE, MGAM, MSMO1, MTMR6, NADSYN1, NEU1, PCNA, PDSS2, PGP, PIGO, PLA2G2F, PLA2G4E, POLR2J, PTS, ST3GAL1, STT3A, SYDE1, TKT, TMLHE, TNFSF14, TPI1, TSPAN8, TXNRD1, UGDH, UGT2A1, UPB1

Column: 41598_2025_85255_MOESM1_ESM.xlsx-Sheet1-Unnamed_11
Genes (78): ABAT, ACADVL, ACAT2, ACER2, ACOX3, ADH1B, ADH4, AGA, AGPS, AKR1C3, ALDH2, ALPI, AOC3, ASL, ATP6V1G2, ATR, B4GALT4, CD40, CD70, CHPF2, CHST13, CTSW, CYP11A1, CYP27A1, CYP4F2, DDC, DPYS, EHMT2, EPCAM, FADS2, FBP1, FDFT1, FUT3, GK2, GLS2, GMDS, GNMT, GPT, GSTA5, GUSB, GYS2, HADHA, HAVCR2, HEXB, HK2, HS2ST1, HSPA1A, HSPA8, IARS1, IDO2, IFNA5, IL4I1, IMPDH1, INPP5B, JMJD7-PLA2G4B, LRP1, MGAT3, MTHFD1L, NAGA, NME6, NUDT12, OXCT1, P4HA2, PAH, PAPSS1, PHPT1, PIGG, PMVK, POLA1, POLE3, PTDSS1, SARS2, SDHD, SHMT1, SPAM1, ST6GALNAC1, UGT2A1, UGT2B28

Column: 41598_2025_85255_MOESM1_ESM.xlsx-Sheet1-Unnamed_12
Genes (74): ACAA2, ACAT1, ACAT2, ACHE, ACOX3, ACY3, ADH1B, ADH5, ADSS2, AKR1C3, ALDH6A1, ALDH9A1, AMACR, ARG1, ATP6V0B, BLVRB, BUB1, BUD23, CD40LG, CHST15, CHST4, COASY, CST7, CYP2C18, CYP4B1, DAD1, DHDDS, EHHADH, FMO4, FUT2, GALNT9, GLA, GLUL, GOT1, GSTZ1, HADH, HGSNAT, HK1, HK2, HS6ST2, HSPA4, IFNA7, IL4I1, IMPDH2, INPP4A, LGALS9, MAN2C1, MGST2, MTHFD1, MTHFD1L, MTMR1, NT5C1B, OGDH, PAPSS2, PDLIM2, PECR, PFKFB3, PIGZ, PLA2G6, POLA2, POLR1D, RARS2, SC5D, SHMT1, SMS, SRGN, ST8SIA1, SULT1A2, TH, TKTL2, TNFRSF14, UGCG, UGT1A9, UXS1

Column: 41598_2025_85255_MOESM1_ESM.xlsx-Sheet1-Unnamed_13
Genes (76): ACAA2, ACAT1, ACP1, ACSS1, ADH1C, ALDH1A3, ALDH2, ALDH3A2, ALDH7A1, ARG2, ATP5PO, B3GALNT1, B3GALT4, B3GAT3, B4GALT7, BDH1, BUB1B, CA8, CES2, CHST12, CKB, CX3CR1, CYP2C18, CYP7A1, DCXR, DEGS2, DGAT2, DPYD, FCSK, FUT1, GALNS, GALNT7, GCAT, GNPNAT1, GPAA1, GPT, GPX2, HAO2, HK2, HK3, HLA-A, HSD11B2, HSPA14, IFNA14, IL4I1, INPPL1, KMT5A, LAP3, LDHB, LIPA, MAN2B2, MGAT2, MTHFD1, MVD, NARS1, NT5C3A, PAFAH1B3, PGD, PLA2G2C, PLA2G2E, PLA2G3, PNPT1, POLD1, PRDX6, PRPS2, PTGES2, SAV1, SCD5, SDHB, ST3GAL3, TIMD4, TNFRSF9, TNFSF14, TRMT11, UGT1A5, UGT1A7

Column: 41598_2025_85255_MOESM1_ESM.xlsx-Sheet1-Unnamed_14
Genes (75): ACADM, ACP2, ADH1A, ADH1B, ADH1C, ADH4, ADSL, AFMID, AGK, AHNAK2, ALG12, ALOX15B, ARSA, B2M, B4GAT1, BUB3, CA14, CD244, CD40, CEL, CHST7, CYP8B1, DGAT2, DGKZ, ENOPH1, FGFBP2, FUT8, GAD1, GALT, GCNT4, GFPT1, GSTZ1, HADH, HADHA, HEXA, HK1, HMGCR, HS3ST1, HSPA5, IDH3A, IDUA, IFNA16, LARS2, LDHB, LDHC, MARS2, METTL2B, MGST1, MT-CO2, MTR, NANS, NEU3, NMRK1, NOS1, NOS3, PANK2, PFKFB2, PHGDH, PIGU, PLA2G10, PLA2G2D, PLA2G2E, POLD2, POLR2K, RBKS, RPEL1, SCD, ST8SIA5, SULT1E1, SYNJ2, TAT, TMBIM6, UCKL1, UGT1A9, UROS

Column: 41598_2025_85255_MOESM1_ESM.xlsx-Sheet1-Unnamed_15
Genes (76): ACP5, ACSM1, ADH5, ALDH3B1, ALDH7A1, ALDOA, ALOX15, ATIC, B3GALT6, BCAT1, BCO1, BHMT, CAD, CCNA1, CD40LG, CD48, CHST6, CYP2S1, CYP39A1, DDC, DHDH, DHODH, DMGDH, ECHS1, ETNK1, FARSB, G6PC2, GALNT11, GBA3, GCNT2, GLUD1, GPT2, HACD1, HADHB, HCCS, HEXA, HEXB, HK1, HS3ST3B1, HSD11B1, HSD17B2, HSPA6, HYI, IDI1, IFNA10, KRT20, LDHD, MCEE, MGST3, MIF, MT-CO1, MTMR1, NME6, NOS2, NT5C1A, OGDH, PGAP1, PIP4K2B, PLA2G10, PLA2G2A, PLA2G3, POLD3, S1PR5, SCLY, SDHC, SETMAR, SPHK1, TAP1, TKFC, TM7SF2, TNFRSF1B, TUSC3, UGDH, UGT2B11, UPB1, UST

Column: 41598_2025_85255_MOESM1_ESM.xlsx-Sheet1-Unnamed_16
Genes (73): AARS2, ACAA1, ACO2, ADH1C, ADH7, AGPAT3, AHCYL1, ALDH3B2, ALDH7A1, ALDH9A1, ALDOC, ATP6AP1, B3GNT3, BCAT2, BIRC5, CA9, CADM1, CCNA2, CH25H, CHST13, CYB5R3, CYP1B1, DDO, DGKE, FCGR3A, GCNT1, GLA, GOT2, GSTA3, GSTO1, GUSB, HADHA, HADHB, HAGHL, HEXA, HK3, HMGCL, HS3ST2, HSD17B2, HSPA9, IDH2, IFNA17, JMJD7-PLA2G4B, KRT7, MAN1C1, MTHFR, MTMR2, NAA80, NOS1, NOS3, NSDHL, OGDH, PAFAH2, PFKFB1, PIGT, PLA2G12A, PLA2G4A, PLCD3, POLD3, POLD4, POLR1D, QPRT, RDH10, SGPL1, SGSH, SHMT2, SNCG, TIGIT, TNFRSF18, TPH1, TPMT, UGT2A1, UGT2B11

Column: 41598_2025_85255_MOESM1_ESM.xlsx-Sheet1-Unnamed_17
Genes (65): ACOX1, ACSS1, ACTB, ADH1A, ADH4, ADSS1, AKR1B10, ALDH3A2, ALDH9A1, ALDOB, AOC3, AWAT2, B3GALT5, CA1, CCNB1, CD40LG, CDO1, COX8C, CSGALNACT2, CYP26A1, CYP3A43, CYP4A22, DAAM1, DBH, DBT, DGKD, DPM2, GALNT8, GANC, GFPT1, GGT7, GOT2, GSTA1, GSTM1, GUSB, HADHA, HEXB, HS6ST1, HSD17B3, HSPA13, IDH1, IL4I1, MDM2, NAMPT, NAT1, NECTIN3, NEU3, NOX1, PIGK, PIKFYVE, PLA2G2A, PLA2G6, PLAC8, PNPT1, POLE, POLR2L, SHMT2, SOAT2, SRR, TGFB1, TNFSF18, TREH, UGP2, UGT2B10, YARS1

Column: 41598_2025_85255_MOESM1_ESM.xlsx-Sheet1-Unnamed_18
Genes (64): ABO, ACADL, ACO1, ACOT1, ACY3, ADH5, ADH6, ADH7, AGPAT4, ALDH3A2, AMY1A, APIP, B3GAT2, BBOX1, CCNB2, CD40, CD8A, CES5A, CYB5A, CYP21A2, DDC, DPM1, DPYS, DSC2, ECHS1, FCSK, FPGT, FTMT, GALNT14, GGT5, GLS, GLUL, GPX7, GSTA5, H6PD, HADHA, HS3ST3A1, IL10, IMPA1, LAG3, LCT, LDHB, MAGEA4, MT-CO3, NAGLU, NARS2, NME1-NME2, NT5C, PCCB, PCYT1A, PGAM2, PIGY, PLA2G2E, PLA2G4A, PLA2G4E, PLA2G5, POLE2, POLR2K, PSAT1, SMPD4, TNFRSF25, UGT2B11, UGT2B7, XYLB

Column: 41598_2025_85255_MOESM1_ESM.xlsx-Sheet1-Unnamed_19
Genes (65): AASS, ACLY, ACOT7, ACYP2, ADH5, ADH6, AFMID, AKR1B1, ALDH6A1, ALDH9A1, AMT, AMY1B, B3GNT6, B4GALT3, BDH1, BHMT, CCL28, CCNB3, COX5B, CSGALNACT1, CYP2A13, CYP2C9, CYP4F12, DGKH, DPYD, GAD1, GALK2, GANAB, GARS1, GOT1, GSTA4, GSTO1, HEMK1, HEXA, HIBCH, HSD17B1, HSPA8, IMPA2, KHK, MAT2B, METTL2B, MGST2, NANP, NDST2, NMNAT3, NT5C, P4HA1, PDE11A, PIGL, PLA2G10, PLA2G12B, PLA2G1B, PLA2G5, POLA2, POLE3, RGS2, RPEL1, SGMS1, SLC2A3, TGFBR3, TNFSF15, TP53, UGT1A9, UGT2B10, UGT2B4

Column: 41598_2025_85255_MOESM1_ESM.xlsx-Sheet1-Unnamed_20
Genes (62): ACER3, ACOX1, ACSL6, ADH1A, ADH1B, AKR1B1, ALG1, AMY1C, AOC1, AWAT2, B4GALT2, C1GALT1, CCND1, CHST3, COX4I1, CXCL12, CYB5R1, CYP19A1, CYP1A1, ECHS1, EHHADH, FBP1, FCMR, G6PC1, GAD1, GAD2, GLDC, GPX6, HAL, HMGB1, HMGCL, HMGCS2, HSPA12A, IARS2, ID4, IDS, JMJD7-PLA2G4B, LCMT2, LDHAL6B, MAT1A, MDH2, ME1, MGST1, MLYCD, MMAB, NDST4, PGAM1, PIGV, PIP5K1A, PLA2G12B, PLA2G2A, PLA2G4B, PLEK, PNLIPRP2, PNP, POFUT4, POLD3, POLE4, PRPS1L1, TNFRSF8, UGT2A3, UPRT

Column: 41598_2025_85255_MOESM1_ESM.xlsx-Sheet1-Unnamed_21
Genes (61): ACYP1, ADH1A, ADH1B, ALDH1A3, ALDH3A2, ALDH7A1, ALDH9A1, AMY2A, ARSB, ASNS, ATP6V0A4, CANT1, CCL2, CCND2, CERK, CHPT1, CHST12, CYP17A1, CYP1A2, CYP26C1, DLD, EID1, FECH, FGR, FMO1, FPGT, GALNT18, GLG1, GOT2, GSTA5, GSTM4, HADHA, HS6ST3, HSD17B12, HSPA12B, IVD, KARS1, LCMT1, LIPE, MGAT4A, MTMR2, NMNAT2, PCCA, PIGB, PIP5K1B, PLA2G2F, PLA2G4A, PLA2G4B, PNLIPRP1, POLR2L, PRIM1, PRPS1, SIM2, ST3GAL4, TAT, TLR1, TNFSF8, UGP2, UGT1A4, UGT2B7, UROC1

Column: 41598_2025_85255_MOESM1_ESM.xlsx-Sheet1-Unnamed_22
Genes (60): ACSM3, ADH1C, AGXT, AHCYL1, AK1, ALDH3A2, ALDH7A1, ALDH9A1, ALDOC, ALG10B, ATP12A, B3GAT3, B4GALT4, B4GALT7, BCKDHB, CA13, CBS, CCND3, CXCL8, CYP11B2, CYP1B1, CYP2C19, CYP3A7, DERA, FMO2, GALNT12, GAMT, GGCT, GULP1, HACD2, HAVCR1, HEXB, HK2, HMOX1, HSP90AA1, HSPB1, ISYNA1, KLRF1, LAP3, MBOAT1, MDH1, MECOM, MGST2, NME4, NT5E, PGM1, PIGX, PLA2G2C, PLA2G5, PLA2G7, PNLIP, PRIM2, SMPD2, SMS, TLR2, TRMT11, UGT1A1, UGT2B11, UGT2B4, WARS2

Column: 41598_2025_85255_MOESM1_ESM.xlsx-Sheet1-Unnamed_23
Genes (57): ACAD8, ADH4, AGMAT, AHCYL2, AKR1B1, ALDH3A2, ALDH3B1, ALDH7A1, AOC1, ASMT, B3GAT2, CCNE1, CTH, CYP11B1, CYP2C8, DGAT1, DLAT, ENPP7, G6PD, GAD2, GALNT2, GLUL, GSTM3, HEXA, HK3, HMOX2, HSP90AB1, INPP5J, KMT5B, LDHAL6B, LDLR, MGST1, MGST3, MSX2, MT-ATP6, MTAP, NADK, NME1, NME1-NME2, PIGA, PLA2G2D, PLA2G2F, PLA2G6, PSPH, PTGS2, PYGB, RFC1, RNF19A, SPON2, ST3GAL3, STT3B, TARS3, TIMD4, TLR3, UGT1A1, UGT2A3, UGT2B17

Column: 41598_2025_85255_MOESM1_ESM.xlsx-Sheet1-Unnamed_24
Genes (53): ACSM4, ADH4, AGXT, AK2, ALDH7A1, B3GALT2, B4GALT2, CCNE2, CD300A, CTH, CYP2B6, CYP2C9, DEGS1, ECHS1, EXTL1, FMO3, GALNT3, GLYCTK, GOT1, GPLD1, GSTM2, HK1, HK2, HSD17B6, HSP90B1, IFI16, INPP5K, KLF5, LARS1, LDHAL6B, MAN1A2, MAT2B, ME2, MGST3, MT-ATP8, NIT2, NME2, NNMT, OGDHL, PGM1, PLA2G12B, PLA2G2E, PLPP1, PYGM, RFC2, SLAMF7, SUCLG1, SUV39H1, THBS4, TLR4, UGT1A3, UGT1A4, UGT2B11

Column: 41598_2025_85255_MOESM1_ESM.xlsx-Sheet1-Unnamed_25
Genes (52): ADH5, AK4, ALDH3B2, ALDH9A1, ALDOA, ALG10, ASH1L, ATP5PD, B3GALT1, CCNH, DLD, EXTL2, FTCD, GAA, GALNT17, GOT1, GSTA3, GSTM5, HK1, HMGCS2, HSD17B7, IFNA2, LDHA, LPL, LYST, MAT2A, MLYCD, NME3, PC, PIGC, PKLR, PLA2G10, PLA2G12A, PLPP2, PPOX, PTGS1, PYCR1, PYGL, RFC3, S1PR1, SARDH, SGPP1, SLAMF6, SMAD6, SYNJ1, TKTL1, TLR5, UGT1A10, UGT2A3, UGT2B15, UGT2B17, VARS1

Column: 41598_2025_85255_MOESM1_ESM.xlsx-Sheet1-Unnamed_26
Genes (50): ADH5, ALDH1B1, ALDH3A2, ALDH4A1, ALDH9A1, ALDOC, ALG11, AMDHD1, AMT, ASS1, CDC14A, CYP2A13, CYP2C19, EHHADH, EXTL3, FTH1, GALNT1, GSTA1, GSTM1, HK3, IFNA1, KMO, LDHA, LDHAL6A, LPCAT3, MARS1, MDH2, MTR, NDUFA2, NEU4, PARS2, PFKP, PLA2G2C, PLA2G4B, PLCD4, POLA2, POLR3C, POU5F1, PRF1, RFC4, RIPOR2, SDHA, SETD1B, SLAMF1, ST8SIA1, TLR6, UGT1A1, UGT1A8, UGT2A3, UGT2B11

Column: 41598_2025_85255_MOESM1_ESM.xlsx-Sheet1-Unnamed_27
Genes (45): ALDH18A1, ALDH3A2, ALDOB, ALG8, ASPA, CAD, CANT1, CBS, CDC14B, CHDH, CYP2C8, DGKQ, DLAT, DOT1L, EFHD2, ENO1, FOXQ1, GALT, GLA, GPI, GSTA2, HEMK1, HMGCS1, IFNA13, ITPKA, MARS2, NDUFA3, PAFAH1B2, PCCB, PLA2G2A, PLA2G2F, POLR3G, RFC5, SLAMF9, ST3GAL2, STAT1, SUCLA2, SUCLG1, TLR7, UGT1A3, UGT1A4, UGT1A7, UGT2A3, UGT2B10, UGT2B11

Column: 41598_2025_85255_MOESM1_ESM.xlsx-Sheet1-Unnamed_28
Genes (45): ACACB, ACER1, ACSL5, ADH1A, ALDH2, ALDH5A1, ALDH7A1, ALG2, ALOX12, AMPD1, CARS1, CBS, CDC16, CYP2C9, CYP3A7, ETNK2, GATA2, GNE, GSR, HIBCH, IFNA6, ITPA, ITPKB, LCMT1, MAT1A, MDH1, MTMR7, NDUFA1, NSD2, PKM, PLA2G2D, POLR3F, RNASEH1, SAT1, SLAMF8, ST3GAL1, STK38, SUCLA2, TLR8, UBC, UGT1A1, UGT1A4, UGT2B15, UGT2B7, WARS2

Column: 41598_2025_85255_MOESM1_ESM.xlsx-Sheet1-Unnamed_29
Genes (43): ADH1A, AHCYL2, ALDH5A1, ALDH7A1, AMPD3, ASS1, B4GALT5, CD2, CD74, CDC20, CTH, CYP2C9, CYP3A7, DGKB, DLD, DPAGT1, EHHADH, FMO5, GATA3, GFUS, GOT2, GSS, GSTA4, HDC, IARS1, IFNA21, ITPK1, LPCAT2, MMUT, NAGK, NAGS, NUDT2, PFKP, PLA2G1B, PLA2G4A, PLPP1, RNASEH2A, SUCLG2, TLR9, UGT1A1, UGT1A3, UGT1A6, UROD

Column: 41598_2025_85255_MOESM1_ESM.xlsx-Sheet1-Unnamed_30
Genes (43): AKR1B1, AMPD2, ASAH1, ASNS, BDH2, BPGM, C1GALT1C1, CD48, CDC23, CDIPT, CHIT1, CTH, CYP2C19, DAO, DGKG, EHHADH, EMX2, GPX7, GSTA4, HMGCS2, IDH3G, IFNA4, IL2RG, LCMT2, OGDHL, PC, PIPOX, PLA2G5, PLD1, PRIM1, RFT1, RNASEH2B, RRM1, SORL1, SUCLG2, TARS2, TLR10, UGT1A1, UGT1A10, UGT1A3, UGT1A5, UGT2B4, UQCRQ

Column: 41598_2025_85255_MOESM1_ESM.xlsx-Sheet1-Unnamed_31
Genes (41): ACACA, ACO2, AKR1A1, AMD1, ATP6V1H, CD58, CDC25A, COX15, CYP26B1, CYP2A6, CYP2C19, DAO, DPM3, EHHADH, EMP3, FYN, GCDH, GLO1, GPX6, GSTM4, HLA-A, IFNA8, INPP4B, MAT2A, NME4, OXCT2, PCK2, PLA2G12A, PLA2G12B, PLPP2, PPAT, PRIM2, RNASEH2C, RRM2, SEPSECS, SETD1A, SORD, TRMT11, UAP1, UGT1A3, UGT1A8

Column: 41598_2025_85255_MOESM1_ESM.xlsx-Sheet1-Unnamed_32
Genes (39): ACSM2A, ACSS3, ALDH7A1, ARL4C, ASPA, ATP5F1D, B2M, CD226, CDC25B, CYP2A7, CYP2C19, CYP2C8, DDOST, DGKA, DHRS9, GCDH, GCLC, GMPPA, GOT1, GSTM4, GUCY2D, HMBS, HMGCS1, IFNA5, LDHAL6B, MAOB, MPST, MTFMT, NME5, PCK1, PLA2G4B, PLCE1, PLD2, PTPN6, RENBP, RPA1, SMPD1, UGT1A10, UGT1A7

Column: 41598_2025_85255_MOESM1_ESM.xlsx-Sheet1-Unnamed_33
Genes (37): ACOX3, ACSM5, ALDH1B1, ALDH6A1, AOC1, B4GALT6, BIN2, CDC25C, CHIA, CP, CYP2C8, DPYS, GSTK1, GSTM3, HLA-DRB1, ICOS, IFNA7, KMT5C, LDHA, LDHAL6A, LHPP, MAOA, MGAT4B, NME1, PCCA, PFKP, PLA2G1B, PLPP3, POLD4, PTDSS2, RPA2, TAP1, TARS1, TYRP1, UGT1A10, UGT1A6, UGT1A8

Column: 41598_2025_85255_MOESM1_ESM.xlsx-Sheet1-Unnamed_34
Genes (36): ACACB, ACSL1, ALDH2, ALDH7A1, ALG6, ATIC, ATP6V0D2, CBR1, CCND3, CDC26, CPS1, CYP2B6, DARS1, DGAT1, DNMT3L, DTYMK, GMPPB, GPX5, GSTM3, HNRNPC, ICOSLG, IFNA14, INMT, L2HGDH, LIPC, NPL, PGM2L1, PIP5K1C, PLA2G2F, RPA3, SETD7, SPTLC2, TAT, TYMP, UGT1A7, UGT2A3

Column: 41598_2025_85255_MOESM1_ESM.xlsx-Sheet1-Unnamed_35
Genes (32): ACAA1, ACACA, AGL, ALDH3A1, ALDH7A1, CDC27, COX7A2L, CTPS1, CYP2B6, DGKI, DPYD, FCRL6, GSTM2, HARS2, HIBADH, IFNA16, KLRK1, MAN2A2, MIF, NME2, P4HA3, PCYT2, PIK3C3, RPA4, SPTLC1, TDO2, TXNDC12, UBB, UGP2, UGT1A4, UGT1A6, UGT1A8

Column: 41598_2025_85255_MOESM1_ESM.xlsx-Sheet1-Unnamed_36
Genes (31): ACAA1, AKR1A1, ALDH1B1, ATP5MC3, CBR3, CD8B, CDS1, CPT2, DGUOK, EARS2, GALK2, GPX1, GSTM2, HAAO, IFNA10, LCLAT1, MAN1A1, MICA, NAA80, NSD3, PIK3C2B, PKLR, POLA1, PSTK, SAMD3, SMPD3, SSBP1, UGT1A5, UGT1A7, UGT2A3, UMPS

Column: 41598_2025_85255_MOESM1_ESM.xlsx-Sheet1-Unnamed_37
Genes (30): AGPAT3, AKR1B1, ATP6V1C2, CPT1B, CYP2U1, EHMT1, ENTPD8, FBP2, GATM, GFUS, GPAT3, GPX2, HAVCR2, HSD17B8, IFNA17, KDSR, KYNU, MAN2A1, MICB, OXCT2, PIK3C2G, PNMT, POLR3C, QARS1, SI, UCK2, UGT1A4, UGT1A6, UGT2A3, UGT2B17

Column: 41598_2025_85255_MOESM1_ESM.xlsx-Sheet1-Unnamed_38
Genes (30): AADAT, ACOX1, AGPAT4, AKR1C2, ALDH1A1, ALDH2, ATP5MC2, CYP2A13, DCT, EARS2, GPX3, IFNB1, IRF8, LDHAL6A, MGLL, MMUT, NME3, PFKM, PGM1, PIP4K2A, PLA2G1B, POLE2, RAET1E, SETDB1, ST6GAL1, TK1, TYROBP, UGT1A1, UGT2A1, UGT8

Column: 41598_2025_85255_MOESM1_ESM.xlsx-Sheet1-Unnamed_39
Genes (30): AADAT, AKR1C1, ASAH2, ATP5MC1, B4GALT3, CMAS, CYP3A7, ECI2, EPRS1, GBE1, GNLY, GPAT4, IDH2, IFNE, LAG3, LCMT1, LTA4H, MCCC2, OTC, PFKL, PGS1, PIK3C2A, PKM, POLD1, POLR3G, RAET1G, RETSAT, TK2, TPH2, UGT1A4

Column: 41598_2025_85255_MOESM1_ESM.xlsx-Sheet1-Unnamed_40
Genes (30): ACMSD, ACOT12, ALDH9A1, ALG5, ATP5F1B, ATP5PB, BCAT1, CRTAM, CYP1A1, ECI1, FARS2, GPX4, IFNW1, KLRG1, LDHC, LYPLA1, PGM3, POLD2, POLR3F, PRODH2, PTEN, PTGES, RDH12, SETD2, TPO, UGT1A1, UGT1A3, UGT1A9, UGT2B15, UPP1

Column: 41598_2025_85255_MOESM1_ESM.xlsx-Sheet1-Unnamed_41
Genes (26): ACSL3, ALDH3A2, ATP5F1E, AUH, B4GALT2, CADM1, CYP1B1, CYP3A7, G6PC2, GAPDH, GNPDA1, GPX5, GSTM5, IDH1, LRAT, MARS1, OAT, PIP4K2C, PLA2G1B, POLE, PRUNE1, SETDB2, STAT3, TH, UGT1A3, UGT2A1

Column: 41598_2025_85255_MOESM1_ESM.xlsx-Sheet1-Unnamed_42
Genes (23): ACSL4, ADPRM, BCAT2, CAD, CKM, COX5A, CYP3A43, ENO3, FAH, GANC, GMPPA, GPX1, IGFLR1, IL2, MGAT5B, MINPP1, OPLAH, PLOD3, PNPLA3, RDH11, STS, UGT1A10, UGT1A3

Column: 41598_2025_85255_MOESM1_ESM.xlsx-Sheet1-Unnamed_43
Genes (22): ACY1, ALG9, BCKDHA, CDIPT, CES1, CMPK2, CYP4A22, ENO2, G6PC1, GCLM, GPI, GSTM5, IL12A, IPPK, NSD1, OGA, PDE4B, PLPP1, TCIRG1, UGT1A5, UGT1A8, UGT2A1

Column: 41598_2025_85255_MOESM1_ESM.xlsx-Sheet1-Unnamed_44
Genes (22): CYP2A6, DGKQ, GGT6, GMPPB, GPX2, HSPA1B, IL12B, MCCC1, MOGS, PDE4C, PGAM4, PIK3CA, PIPOX, PLPP2, POLR1E, SAT2, SRD5A2, UGP2, UGT1A10, UGT1A7, UGT1A9, UQCRHL

Column: 41598_2025_85255_MOESM1_ESM.xlsx-Sheet1-Unnamed_45
Genes (18): ADH7, AGPAT1, ALDH9A1, ANPEP, ATP4B, CDS2, COTL1, CYP2A7, FUT8, GPX3, GSTA1, NAT2, NT5C1A, PDE3B, PGM1, PIK3CB, SRD5A1, UGT1A8

Column: 41598_2025_85255_MOESM1_ESM.xlsx-Sheet1-Unnamed_46
Genes (17): ADH6, AGPAT2, ALDH3A2, ATP6V1D, CYP3A43, CYP4A22, DGKB, GGT7, GPX4, MGAT1, PDE4A, PIK3CD, POLR3A, UGT1A6, UGT1A7, UGT2B10, VCAM1

Column: 41598_2025_85255_MOESM1_ESM.xlsx-Sheet1-Unnamed_47
Genes (16): ATP4A, CEL, CKMT1B, CYP4F3, CYP7B1, DCTD, DGKG, DHRS4, GSTA1, GSTA2, GSTO2, HLA-DMA, LDHB, NUDT2, PLCG1, UGT2B7

Column: 41598_2025_85255_MOESM1_ESM.xlsx-Sheet1-Unnamed_48
Genes (16): ALDH1A3, ALDH3A1, ATP5F1A, CYP1A1, GGT5, GMPR2, GPAT2, PDE7B, PLA2G4E, PLCG2, PLPP3, POLR2B, PYCR3, UGT1A6, UGT1A9, UGT2B4

Column: 41598_2025_85255_MOESM1_ESM.xlsx-Sheet1-Unnamed_49
Genes (17): AKR1D1, ALDH3B1, ATP5PF, CYP1A2, DGKA, G6PD, GAA, GAMT, LIPF, LTC4S, MAOB, PDE6C, PLCZ1, POLR2A, TBC1D4, UCK1, UGT1A5

Column: 41598_2025_85255_MOESM1_ESM.xlsx-Sheet1-Unnamed_50
Genes (16): ADH7, ALDH3B2, ATP5ME, DCK, DGKI, GGT6, GPI, GSTA2, GSTK1, HSD17B12, ODC1, PDE6D, PI4KB, PRODH, SNAP47, UGT2B17

Column: 41598_2025_85255_MOESM1_ESM.xlsx-Sheet1-Unnamed_51
Genes (15): ADH6, AKR1C2, ALDH4A1, ALDH9A1, GGT7, MAOA, PDE4D, PHOSPHO1, PIK3CG, POLR2D, RGS4, SDHA, UGT2B10, UGT2B15, UGT2B17

Column: 41598_2025_85255_MOESM1_ESM.xlsx-Sheet1-Unnamed_52
Genes (14): AKR1C1, ALDH3A2, AOX1, ATP6V1A, CBLB, CKMT2, GGT5, INPP5E, LCLAT1, PDE6A, POLR2C, UGT2A1, UGT2B15, UGT2B7

Column: 41598_2025_85255_MOESM1_ESM.xlsx-Sheet1-Unnamed_53
Genes (13): ALDH1A2, ALDH3A1, ATP6V1E1, CYP1A1, GALM, HPGDS, OCRL, PRIM1, PYCR2, TAFAZZIN, TOX, UCK1, UGT2B4

Column: 41598_2025_85255_MOESM1_ESM.xlsx-Sheet1-Unnamed_54
Genes (13): ADH7, ALDOA, CALM2, COXFA4L2, CYP3A43, GPAT3, ODC1, PI4KA, PLA2G2C, PRIM2, UGT1A5, UGT2B17, UPB1

Column: 41598_2025_85255_MOESM1_ESM.xlsx-Sheet1-Unnamed_55
Genes (11): AK5, ATP6V1B2, CYP1A2, DHRS4L2, DLD, GNPAT, GSTK1, PGGHG, PTGDS, TXNRD2, UGT2B15

Column: 41598_2025_85255_MOESM1_ESM.xlsx-Sheet1-Unnamed_56
Genes (10): ATP6V1B1, CMPK1, CYP1B1, CYP2A6, DLAT, GMPR, LPCAT4, PLA2G2D, RDH16, SPDYE5

Column: 41598_2025_85255_MOESM1_ESM.xlsx-Sheet1-Unnamed_57
Genes (10): ADH6, ALDOB, ATP6V1C1, CYP2A7, DDX5, NME5, PLA2G12A, PLA2G4E, POLR3K, UGT1A9

Column: 41598_2025_85255_MOESM1_ESM.xlsx-Sheet1-Unnamed_58
Genes (10): ADH7, ATP6V0C, G6PC2, GPAT4, PDE7B, RDH5, RRM2B, SLA, TBXAS1, UGT2A1

Column: 41598_2025_85255_MOESM1_ESM.xlsx-Sheet1-Unnamed_59
Genes (9): ALDH1A3, CHKA, COX10, CYP1A2, LDHA, PDE5A, PNP, PTPRCAP, UGT2B10

Column: 41598_2025_85255_MOESM1_ESM.xlsx-Sheet1-Unnamed_60
Genes (9): ADH6, ALDH3B1, COX8A, G6PC1, IRF9, PLPP1, POLD4, POLR1B, UGT2B7

Column: 41598_2025_85255_MOESM1_ESM.xlsx-Sheet1-Unnamed_61
Genes (9): ALDH3B2, COX7C, GUCY1A2, MATR3, PGM1, PLPP2, PNPLA4, UGT2A1, UPP2

Column: 41598_2025_85255_MOESM1_ESM.xlsx-Sheet1-Unnamed_62
Genes (9): ALDH1A3, CTPS2, CYP3A43, FHIT, GPI, LITAF, LYPLA2, SDHD, UGT2B4

Column: 41598_2025_85255_MOESM1_ESM.xlsx-Sheet1-Unnamed_63
Genes (8): ADCY3, ALDH3B1, PLA2G2C, POLR2J2, SDHB, TPI1, UGT1A9, UGT2B17

Column: 41598_2025_85255_MOESM1_ESM.xlsx-Sheet1-Unnamed_64
Genes (8): ADCY2, AGPAT1, ALDH3B2, CDA, DHDH, ETV1, SDHC, UGT2B15

Column: 41598_2025_85255_MOESM1_ESM.xlsx-Sheet1-Unnamed_65
Genes (7): ADCY1, ATP6V1G3, CYP3A43, GSTO2, NT5M, PAM, PLA2G2D

Column: 41598_2025_85255_MOESM1_ESM.xlsx-Sheet1-Unnamed_66
Genes (7): ARID4B, COX7B, DUT, LPCAT2, POLA1, UGT1A9, UGT2B10

Column: 41598_2025_85255_MOESM1_ESM.xlsx-Sheet1-Unnamed_67
Genes (7): COX7A1, GSTO2, NAB1, PDE3A, PLA2G12A, POLR3H, UGT2B7

Column: 41598_2025_85255_MOESM1_ESM.xlsx-Sheet1-Unnamed_68
Genes (7): AGPAT2, COX7A2, PDE2A, RAPGEF6, UCKL1, UGT2B10, UGT2B4

Column: 41598_2025_85255_MOESM1_ESM.xlsx-Sheet1-Unnamed_69
Genes (7): COX6C, LDHA, PDE1C, PLD1, POLR2J3, UGT2B17, UGT2B7

Column: 41598_2025_85255_MOESM1_ESM.xlsx-Sheet1-Unnamed_70
Genes (7): ADSS1, CHKB, COX17, POLR1A, UGT2B15, UGT2B4, WARS1

Column: 41598_2025_85255_MOESM1_ESM.xlsx-Sheet1-Unnamed_71
Genes (6): ADA, ATP5F1B, PISD, POLR3B, RASSF5, UGT2B17

Column: 41598_2025_85255_MOESM1_ESM.xlsx-Sheet1-Unnamed_72
Genes (6): COX6B1, ENTPD4, ENTPD8, OSBPL3, PLD2, UGT2B15

Column: 41598_2025_85255_MOESM1_ESM.xlsx-Sheet1-Unnamed_73
Genes (5): ATP5F1C, FAM3C, ITPA, PCYT1B, POLE2

Column: 41598_2025_85255_MOESM1_ESM.xlsx-Sheet1-Unnamed_76
Genes (5): COX7B2, CRLS1, FABP5, PDE1B, RRM1

Column: 41598_2025_85255_MOESM1_ESM.xlsx-Sheet1-Unnamed_77
Genes (5): ATP6V0A2, CD200, GPD2, NUDT9, RRM2
